Gene lists read by software from the paper's tables and supplementary files (Rummagene). Names were converted to human gene symbols, whatever the organism studied; row order is not kept.

Genes (8): APC ATR BCR FANCE MUTYH PTCH1 TBX3 TP53
Column: 40164_2026_831_MOESM4_ESM.pdf-0-Unnamed_0

Genes (59): ALK AMER1 ARID1A ARID2 ATR BARD1 BCOR BCR BLM BRCA2 BRIP1 CALR CTNNB1 ERBB2 ERBB3 ERBB4 ETV1 FAT1 FGFR2 FLT4 FOXL2 GATA3 GNAS HNF1A KMT2A KMT2C KMT2D LATS1 MAP3K1 MUTYH NCOR1 NF1 NOTCH1 NOTCH2 NRG1 NTRK1 PDGFRA PLCG1 PMS2 POLD1 PPARG PTCH1 RAD51B RB1 ROS1 RUNX1 SDHB SDHD SMAD4 SMO SPEN TBX3 TET2 TFEB TRRAP TSC2 USP8 WAS ZFHX3
Column: 40164_2026_831_MOESM5_ESM.pdf-0-TGFBR2

Genes (96): ADAR B2M BATF2 BST2 C1S CASP1 CASP8 CCRL2 CD47 CD74 CMPK2 CMTR1 CNP CSF1 CXCL10 CXCL11 DDX60 DHX58 EIF2AK2 ELF1 EPSTI1 GBP2 GBP4 GMPR HELZ2 HERC6 HLA-C IFI27 IFI30 IFI35 IFI44 IFI44L IFIH1 IFIT2 IFIT3 IFITM1 IFITM2 IFITM3 IL15 IL4R IL7 IRF1 IRF2 IRF7 IRF9 ISG15 ISG20 LAMP3 LAP3 LGALS3BP LPAR6 LY6E MOV10 MVB12A MX1 NCOA7 NMI NUB1 OAS1 OASL OGFR PARP12 PARP14 PARP9 PLSCR1 PNPT1 PROCR PSMA3 PSMB8 PSMB9 PSME1 PSME2 RIPK2 RSAD2 RTP4 SAMD9 SAMD9L SELL SLC25A28 SP110 STAT2 TAP1 TDRD7 TENT5A TMEM140 TRAFD1 TRIM14 TRIM21 TRIM25 TRIM26 TRIM5 TXNIP UBA7 UBE2L6 USP18 WARS1
Column: 40164_2026_831_MOESM17_ESM.xlsx-HALLMARK_INTERFERON_ALPHA_GENES-symbol

Genes (52): ACVR1 APC ARID4B BCAR3 BMP2 BMPR1A BMPR2 CDH1 CDK9 CDKN1C CTNNB1 ENG FKBP1A FNTA FURIN HDAC1 HIPK2 ID1 ID2 ID3 IFNGR2 JUNB KLF10 LTBP2 MAP3K7 NCOR2 NOG PMEPA1 PPM1A PPP1CA PPP1R15A RAB31 RHOA SERPINE1 SKI SKIL SLC20A1 SMAD1 SMAD3 SMAD6 SMAD7 SMURF1 SMURF2 SPTBN1 TGFB1 TGFBR1 TGIF1 THBS1 TJP1 TRIM33 WWTR1 XIAP
Column: 40164_2026_831_MOESM17_ESM.xlsx-HALLMARK_TGF_BETA_GENES-symbol

Genes (177): ADAR APOL6 ARID5B ARL4A AUTS2 B2M BANK1 BATF2 BPGM BST2 BTG1 C1R C1S CASP1 CASP3 CASP4 CASP7 CASP8 CCL5 CD274 CD38 CD40 CD74 CD86 CDKN1A CFH CIITA CMPK2 CMTR1 CXCL10 CXCL11 DDX60 DHX58 EIF2AK2 EIF4E3 EPSTI1 FAS FGL2 FPR1 GBP4 GBP6 GCH1 GZMA HELZ2 HERC6 HIF1A HLA-A HLA-B HLA-DMA HLA-DRB1 HLA-G ICAM1 IFI27 IFI30 IFI35 IFI44 IFI44L IFIH1 IFIT1 IFIT2 IFIT3 IFITM2 IFITM3 IFNAR2 IL10RA IL15 IL15RA IL18BP IL4R IL7 IRF1 IRF2 IRF5 IRF7 IRF8 IRF9 ISG15 ISG20 ISOC1 ITGB7 JAK2 LAP3 LATS2 LGALS3BP LY6E LYSMD2 MT2A MTHFD2 MVP MX1 MX2 MYD88 NAMPT NCOA3 NFKB1 NFKBIA NLRC5 NMI NOD1 NUP93 OAS2 OAS3 OASL OGFR PARP12 PARP14 PDE4B PELI1 PFKP PIM1 PLA2G4A PLSCR1 PML PNP PNPT1 PSMA2 PSMA3 PSMB2 PSMB8 PSMB9 PSME1 PSME2 PTGS2 PTPN1 PTPN2 PTPN6 RAPGEF6 RBCK1 RIGI RIPK1 RIPK2 RNF213 RSAD2 RTP4 SAMD9L SAMHD1 SECTM1 SERPING1 SLAMF7 SLC25A28 SOCS1 SOCS3 SOD2 SP110 SPPL2A SRI SSPN ST3GAL5 ST8SIA4 STAT1 STAT2 STAT3 STAT4 TAP1 TAPBP TDRD7 TMT1B TNFAIP2 TNFAIP3 TNFSF10 TOR1B TRAFD1 TRIM14 TRIM21 TRIM25 TRIM26 TXNIP UBE2L6 UPP1 USP18 VAMP5 VAMP8 WARS1 XAF1 XCL1 ZBP1 ZNFX1
Column: 40164_2026_831_MOESM17_ESM.xlsx-HALLMARK_INTERFERON_GAMMA_GENES-symbol

Paper: PMC13700283
